Paper: PMC7346102
Source: Rummagene, which extracts columns of genes from supplementary tables. Genes are given as human symbols even where the study used another organism, and not in the table's order.

Column: JIR2020-4570219.nxml--Human
Caption: The list of Antibodies (Abs) used is available on **Table 3**  Fluorochrome-antibody combinations used for flow cytometryCD62LCD16CD56CD14CD3CD11bCD45CD4HLADRCD19CD8
Genes (7): CD14 CD19 CD4 CD8A NCAM1 PTPRC SELL
